Paper: PMC9713473 (part 4 of 5)
Source: Rummagene, which extracts columns of genes from supplementary tables. Genes are given as human symbols even where the study used another organism, and not in the table's order.

Column: LSA-2022-01633_TableS5.xlsx-SPCvsSPD-Unnamed_1
Genes (1264): A2M, ABCC12, ABCG4, ABHD1, ABHD16B, ABHD8, ABRA, ACAP1, ACE, ACKR5, ACR, ACRBP, ACRV1, ACSBG2, ACSL6, ACTL10, ACTL7A, ACTL7B, ACTL9, ACTRT2, ACTRT3, ACYP1, ADAM18, ADAM2, ADAM20, ADAM29, ADAM30, ADCY10, ADCYAP1, ADGB, ADIG, ADM, ADO, ADTRP, AGAP4, AGAP5, AGBL2, AGBL5, AKAP1, AKAP14, AKAP19, AKAP3, AKAP4, AKNAD1, AKR1C1, ALDH1A2, ALDH1A3, ALK, ALKBH7, ALPK3, AMZ2, ANGPTL1, ANGPTL7, ANKEF1, ANKRD18A, ANKRD18B, ANKRD20A1, ANKRD30B, ANKRD30BL, ANKRD36B, ANKRD53, ANKRD55, ANKRD61, ANKRD7, ANKUB1, ANO5, ANTKMT, ANXA3, AP1M2, APH1B, APOBEC4, APOD, APOM, AQP5, ARAP3, ARHGAP9, ARHGEF5, ARHGEF9, ARL4A, ARL4D, ARL9, ARMC12, ARMC3, ARMH2, ARRDC5, ART5, ARV1, ASAP2, ASB14, ASB15, ASRGL1, ATP23, ATP5IF1, ATP6V1F, ATP8B3, ATXN3L, AURKA, AXDND1, B2M, B3GALT4, BAG5, BAZ1A, BBOF1, BEAN1, BOD1L2, BOLL, BPI, BPIFA3, BRDT, BRINP3, BST2, C10orf120, C10orf53, C10orf62, C11orf16, C11orf42, C11orf65, C11orf71, C11orf97, C11orf98, C12orf42, C12orf56, C15orf61, C16orf82, C16orf86, C16orf90, C16orf95, C19orf67, C1QTNF3, C1S, C1orf105, C1orf167, C1orf185, C1orf56, C1orf87, C1orf94, C20orf141, C20orf144, C20orf173, C22orf23, C22orf31, C22orf42, C2orf81, C3orf22, C4B, C4orf17, C4orf46, C5orf46, C5orf52, C7orf57, C8orf89, C9orf153, C9orf40, C9orf57, CA10, CABCOCO1, CABS1, CABYR, CAMK4, CAMKMT, CAPN11, CAPZA3, CARHSP1, CARTPT, CATSPER1, CATSPER3, CATSPER4, CATSPERD, CATSPERE, CATSPERG, CATSPERH, CATSPERT, CATSPERZ, CAV1, CAVIN3, CBLL2, CBY2, CCDC110, CCDC112, CCDC116, CCDC121, CCDC136, CCDC141, CCDC154, CCDC158, CCDC163, CCDC169, CCDC169-SOHLH2, CCDC170, CCDC179, CCDC180, CCDC181, CCDC182, CCDC185, CCDC187, CCDC188, CCDC192, CCDC196, CCDC197, CCDC27, CCDC38, CCDC54, CCDC62, CCDC70, CCDC74B, CCDC83, CCDC87, CCDC89, CCER1, CCHCR1, CCIN, CCK, CCN6, CCNA1, CCT6B, CCT8L2, CD163L1, CDC14C, CDC20B, CDC42EP3, CDHR2, CDKL2, CDKN1C, CDKN3, CDRT15, CDRT15L2, CELF3, CENPS, CEP128, CEP152, CEP295NL, CETN3, CFAP100, CFAP107, CFAP126, CFAP141, CFAP157, CFAP161, CFAP184, CFAP20DC, CFAP210, CFAP276, CFAP299, CFAP36, CFAP45, CFAP52, CFAP53, CFAP77, CFAP90, CFAP95, CFAP96, CFAP99, CFD, CHCHD6, CHCT1, CHL1, CHRM4, CHST1, CHST13, CIB4, CIMAP1A, CIMAP1C, CIMAP1D, CIMIP1, CIMIP2A, CIMIP2C, CIMIP4, CIMIP6, CLCA2, CLDN1, CLDND2, CLEC20A, CLGN, CLMP, CLPB, CLSTN3, CLXN, CMTM1, CMTM2, CMYA5, CNGB3, COIL, COL18A1, COL25A1, COL2A1, COL5A1, COPRS, COX7A2, COX7B2, COXFA4L2, COXFA4L3, CPA5, CPTP, CRACD, CRAT, CREM, CRIP3, CRISP2, CSNK2A2IP, CST8, CT47A10, CT47B1, CT83, CTAGE1, CTAGE6, CTAGE9, CUBN, CUEDC1, CX3CL1, CXorf51B, CXorf66, CYB5R2, CYLC1, CYLC2, CYP11B1, CYP19A1, CYP2J2, DACT2, DAW1, DBF4, DBI, DCC, DCDC2, DCHS2, DCLK3, DCST1, DCUN1D1, DDI1, DDX20, DDX25, DDX39A, DENND2D, DEPDC7, DES, DGKG, DHRS4L2, DHRS9, DIPK2B, DKKL1, DMRTA2, DNAAF1, DNAAF3, DNAAF8, DNAH17, DNAH8, DNAI1, DNAI2, DNAI3, DNAI4, DNAI7, DNAJB13, DNAJB7, DNAJB8, DNAJC18, DNAJC28, DNAJC4, DNAJC5B, DNHD1, DOC2A, DPCD, DPF3, DPY19L2, DRC1, DRC10, DRC11L, DRC2, DRC5, DRC7, DRICH1, DSG1, DTHD1, DUSP15, DUSP18, DYDC1, DYNLRB2, DYNLT2, DYRK3, DYRK4, DZIP1, EBF1, ECRG4, EFCAB10, EFCAB5, EFCAB6, EFCAB9, EIF5AL1, ELAPOR1, ELFN2, ELL3, ELMO3, ELOA2, ELP5, ENDOG, ENPP6, EQTN, ERAP2, ERFE, ERICH2, ERICH3, ERICH6, ERLN, ESPL1, ESRP2, ETDA, ETDB, ETV2, EXD1, FAAH, FAM135B, FAM163A, FAM170A, FAM170B, FAM181A, FAM184A, FAM186A, FAM186B, FAM187A, FAM187B, FAM209A, FAM209B, FAM216A, FAM217A, FAM220A, FAM229A, FAM229B, FAM24A, FAM3A, FAM47A, FAM47B, FAM81B, FANK1, FAR2, FAT2, FBN2, FBXL13, FBXO24, FBXO25, FBXO39, FBXW10, FBXW10B, FBXW5, FER1L6, FEZF1, FGD3, FKBPL, FMC1, FNDC11, FNDC8, FOXJ1, FOXL3, FREY1, FRMPD2, FRZB, FSCB, FSCN3, FTHL17, FTMT, FUZ, GABBR1, GABRA4, GADD45A, GAGE12C, GAGE12H, GALNT3, GALNTL5, GAPDHS, GARIN1B, GARIN2, GARIN3, GARIN4, GARIN5A, GARIN5B, GBP3, GGN, GGTLC1, GJA8, GK2, GK3, GKAP1, GLCCI1, GLDC, GLIPR1, GLIPR1L1, GLIPR1L2, GLRX2, GLT1D1, GMCL2, GMNN, GNB3, GOLGA6A, GOLGA6B, GOLGA6C, GOLGA6D, GOLGA6L1, GOLGA6L10, GOLGA6L2, GOLGA6L4, GOLGA6L6, GOLGA6L7, GOLGA8F, GOLGA8G, GOLGA8J, GOLGA8S, GOT1, GPAT3, GPBAR1, GPR18, GPR39, GPR85, GPRASP1, GPRASP2, GPX4, GRAMD1C, GRM3, GSG1, GSTM1, GSTT4, GTF2A1L, GTF2A2, GTSF1L, H1-7, H1-8, H2AB1, H2AJ, H2AP, H2BW2, H3-5, HAS2, HBG2, HCFC2, HDIP1, HEATR4, HEATR9, HEMGN, HEPACAM2, HES4, HEXIM2, HFE, HHATL, HHIPL2, HIGD2B, HIPK4, HIVEP2, HK1, HMGB4, HNF4G, HOATZ, HSD11B1, HSF5, HSFX3, HSFX4, HSFY2, HSPA1L, HSPA4L, HSPB9, HTR7, HVCN1, IFI44, IFT70A, IGF1, IGFBP3, IGLL1, IGSF10, IGSF9, IL13, IL1RN, IL32, IL7, INHBA, INPP1, INPP4B, INSR, IPO4, IQCF1, IQCF3, IQCF5, IQGAP2, IQUB, IRAG1, IRGC, ISG20L2, ISLR2, ISOC2, ITGA8, ITGB1BP2, ITPRIPL1, IZUMO1, IZUMO4, JHY, JPT1, JUP, KATNB1, KAZALD1, KCNS2, KCNU1, KDM4D, KHDRBS3, KIF15, KIF2B, KIF4B, KIF9, KLF17, KLHDC3, KLHDC9, KLHL10, KLHL41, KLK11, KNSTRN, KRABD1, KRT23, KRT33A, KRT72, KRT86, L1CAM, LACTB2, LAMB1, LAMP3, LARP1B, LCA5L, LDHAL6A, LECT2, LEKR1, LELP1, LEMD1, LIN7A, LIPE, LIPJ, LKAAEAR1, LMNTD1, LMO1, LNP1, LOXHD1, LRFN2, LRIT1, LRR1, LRRC18, LRRC20, LRRC23, LRRC27, LRRC37A2, LRRC37B, LRRC39, LRRC46, LRRC71, LRRC72, LRRC73, LRRC74A, LRRIQ3, LRTM3, LRWD1, LSMEM1, LYAR, LYL1, LYLDT1, LYPD6B, LYZL1, LYZL2, LYZL4, LYZL6, MAGEB10, MAGEB17, MAGEB6B, MALL, MARCHF10, MARCHF11, MATN1, MBD3L1, MCAM, MDH1B, MEA1, METTL27, MFSD6L, MGAM2, MGAT4D, MISFA, MLF1, MMEL1, MMP2, MMP20, MMRN1, MNS1, MORN2, MORN5, MOXD1, MPC2, MROH2B, MROH5, MROH7, MROH9, MRPL34, MRPL36, MRPS15, MS4A14, MS4A5, MS4A6E, MSH4, MSN, MSRB2, MT1F, MT2A, MTTP, MUC19, MUCL3, MYCBPAP, MYG1, NACA2, NBPF15, NDUFAF3, NDUFAF7, NDUFB4, NEFM, NEK10, NEMP2, NEUROD1, NEUROG2, NFIB, NID1, NKAPL, NLGN2, NME5, NME8, NNMT, NOL4, NOL4L, NPIPB15, NPIPB7, NPIPB8, NPIPB9, NPPB, NPY5R, NRG4, NSUN4, NSUN7, NT5C1B, NT5C1B-RDH14, NT5DC4, NTMT2, NTRK2, NUPR2, NUTM2F, NUTM2G, OAZ3, ODAD2, ODAD4, ODF1, ODF2, ODF4, OLAH, ONECUT2, OPLAH, OPN5, OPRL1, OR2F1, OR2H1, OR4M1, OR4M2, OR4N2, OR6B1, OSBP2, OSCP1, OTOA, OTUB2, OTUD6A, OVOL1, OVOL2, OXSM, P3H3, P3R3URF-PIK3R3, PABPC3, PAH, PAOX, PAPOLB, PARD6A, PARVG, PBK, PCDH1, PCDHA11, PCDHA12, PCDHA13, PCDHA2, PCDHA5, PCDHA8, PCDHAC1, PCDHB6, PCK2, PCP2, PCSK2, PCYT2, PDCD1LG2, PDE11A, PDE1A, PDE1C, PDE7B, PDGFD, PDGFRA, PDGFRB, PDHA2, PDILT, PDPN, PDXK, PDYN, PDZD9, PDZRN4, PEAR1, PEX11G, PFKP, PFN4, PGAM2, PGBDF, PGK2, PHF7, PHKG2, PHOSPHO1, PIERCE1, PIH1D2, PINK1, PIWIL1, PKDREJ, PLAAT1, PLAAT5, PLCZ1, PLEKHO1, PLXDC1, POLR2I, POM121L12, POM121L2, POTEA, POTEB3, POTEI, POTEJ, POU4F2, PP2D1, PPM1J, PPP1R1C, PPP1R2B, PPP1R36, PPP1R42, PPP3R2, PRKACG, PRM1, PRM2, PRM3, PRMT2IP, PROCA1, PROK2, PROM1, PROSER3, PRPH, PRPS1L1, PRR15L, PRR30, PRSS37, PRSS51, PRSS54, PRSS55, PSENEN, PSMG1, PTCHD3, PTPRQ, PTRHD1, PTTG1, PXDNL, PXYLP1, PZP, QRICH2, RAB11FIP5, RAB27B, RAB34, RAB41, RAB7B, RALGPS2, RANGRF, RBBP8NL, RBP5, RDM1, REC114, RFESD, RFPL4A, RFX2, RGCC, RGL4, RGS7BP, RGS8, RGSL1, RIBC2, RIMBP3, RIMBP3B, RIMBP3C, RNASE11, RNF113B, RNF133, RNF148, RNF151, RNF20, RNFT1, ROPN1, ROPN1B, ROPN1L, RPA4, RPGRIP1, RPL10L, RPL39L, RSPH1, RSPH10B2, RSPH6A, RSPH9, S1PR1, SAC3D1, SACK1E, SAMD13, SAMD15, SAMD4A, SASH3, SAXO1, SAXO2, SAXO4, SAXO5, SAYSD1, SCAND3, SCARA5, SCCPDH, SCG5, SCN5A, SCP2D1, SELENOV, SEPTIN12, SERF1B, SERP2, SFMBT1, SGCA, SGCD, SH2D7, SH3GL3, SH3RF2, SHCBP1L, SIGLECL1, SIRPD, SIRPG, SIRT4, SIX5, SLC22A14, SLC22A16, SLC25A10, SLC25A19, SLC25A2, SLC25A52, SLC26A8, SLC2A14, SLC2A5, SLC35E4, SLC35G6, SLC44A5, SLC49A3, SLC51B, SLC5A2, SLC6A16, SLC6A2, SLC9B1, SLC9C1, SLCO6A1, SLFNL1, SLPI, SMCP, SMIM21, SMIM22, SMIM23, SMIM36, SMIM42, SMKR1, SMPD2, SMURF1, SNED1, SNRPC, SNTG1, SNX14, SOFU1, SOHLH2, SPA17, SPACA1, SPACA3, SPACA4, SPACA7, SPACA9, SPACDR, SPAG1, SPAG6, SPAG8, SPAM1, SPANXA2, SPANXB1, SPANXD, SPATA1, SPATA12, SPATA16, SPATA17, SPATA18, SPATA19, SPATA24, SPATA3, SPATA31A1, SPATA31A6, SPATA31A7, SPATA31C1, SPATA31C2, SPATA31D3, SPATA31D4, SPATA31E1, SPATA31F1, SPATA31F3, SPATA31G1, SPATA31H1, SPATA32, SPATA33, SPATA4, SPATA46, SPATA6L, SPATA9, SPATC1, SPATC1L, SPATS1, SPDYA, SPDYE1, SPDYE10, SPDYE12, SPDYE16, SPDYE17, SPDYE2, SPDYE3, SPDYE4, SPDYE5, SPDYE6, SPEF1, SPEG, SPEM1, SPEM2, SPEM3, SPINK2, SPINT1, SPMAP1, SPMAP2, SPMIP10, SPMIP11, SPMIP2, SPMIP3, SPMIP4, SPMIP5, SPMIP6, SPMIP7, SPMIP8, SPPL2C, SPRR4, SPSB4, SPZ1, SRRM5, SSMEM1, SSUH2, SSX2IP, STAMBPL1, STARD10, STARD6, STAT4, STAT5A, STPG1, STPG3, STRBP, SUN3, SUN5, SUPT20HL1, SWI5, SYNJ2BP-COX16, TAF9, TAFA1, TAFA2, TBATA, TBC1D21, TBC1D26, TBC1D28, TBC1D3B, TBC1D3G, TBC1D3I, TBL2, TBPL1, TCFL5, TCP10L, TCP11, TDRD10, TEKT1, TEKT2, TEKT3, TEKT4, TEKTL1, TENM1, TENM2, TENT5C, TESMIN, TEX26, TEX29, TEX35, TEX36, TEX38, TEX44, TEX46, TEX47, TEX48, TEX50, TEX51, TEX52, TEX53, TEX55, TGFA, TGFB2, TGIF2-RAB5IF, THAP2, THSD8, TIMD4, TJP3, TLCD3B, TMCO2, TMCO5A, TMEM176A, TMEM176B, TMEM191B, TMEM191C, TMEM202, TMEM210, TMEM217, TMEM225, TMEM225B, TMEM232, TMEM239, TMEM247, TMEM270, TMEM31, TMEM47, TMEM63C, TMEM72, TMEM89, TMEM95, TMIGD3, TMPRSS12, TNFAIP6, TNP1, TNS1, TOR1B, TP53I3, TP53TG3, TP53TG3B, TP53TG3D, TP53TG3F, TPD52L3, TPPP2, TPSB2, TRAPPC5, TRIM13, TRIM17, TRIM31, TRIM36, TRIM42, TRIM69, TRIML1, TRPM1, TRPT1, TSACC, TSBP1, TSGA10, TSGA10IP, TSKS, TSLP, TSNAXIP1, TSPAN1, TSPAN16, TSPOAP1, TSSK1B, TSSK2, TSSK4, TSSK6, TTBK2, TTC16, TTC21A, TTC23L, TTC29, TTC39A, TTC6, TTLL13, TTLL2, TTLL6, TUBA8, TUBE1, TULP2, TXNDC2, TXNDC8, TYMS, TYSND1, TZMP1, UBA7, UBE2L5, UBE2N, UBE2U, UBL4B, UBQLN3, UBQLNL, UBXN10, UGT3A1, UMOD, UMODL1, UNC5CL, USP2, USP32, USP44, USP50, VAMP7, VCF1, VGF, VTN, VWA3A, VWA3B, VWC2L, WASHC1, WDR53, WDR54, WDR88, WDR93, WDR97, WDTC1, WFDC3, WSCD1, XKR3, YBEY, YBX1, YBX2, YBX3, YPEL1, ZC2HC1B, ZC2HC1C, ZC3H11B, ZC4H2, ZCCHC13, ZCWPW2, ZDHHC19, ZDHHC23, ZDHHC9, ZFAND4, ZFHX2, ZFP64, ZFP91, ZMYND10, ZMYND12, ZMYND15, ZNF165, ZNF233, ZNF362, ZNF367, ZNF385D, ZNF420, ZNF423, ZNF449, ZNF474, ZNF683, ZNF689, ZNF705G, ZNRF2, ZNRF4, ZSCAN10, ZSCAN31

Column: LSA-2022-01633_TableS12.xlsx-Tabelle1-Unnamed_1
Genes (12): ACTL7A, ANHX, FTHL17, HEMGN, HMGB4, LUZP4, OXCT2, PRAP1, PRR30, SYNGR4, TP53TG5, TSPY4

Column: LSA-2022-01633_TableS9.xlsx-SPGvsSPC-Table_S9_List_of_DTU_genes_between_spermatogonial_vs_spermatocyte_arrest_groups; LSA-2022-01633_TableS9.xlsx-SPGvsSPC-Unnamed_4
Genes (1897): A4GALT, AAK1, AARS1, ABCA13, ABCB4, ABCC11, ABCC12, ABCC5, ABCD4, ABCF2, ABCF3, ABHD2, ABHD6, ABI2, ABO, ACLY, ACOT8, ACOT9, ACR, ACSL5, ACSM3, ACTR2, ACTR3B, ACYP1, ADAM9, ADAMTS10, ADAMTS14, ADAMTSL1, ADAMTSL2, ADAR, ADCYAP1R1, ADD3, ADGRE1, ADGRL2, ADPRHL1, AEBP2, AFAP1, AFAP1L1, AGBL4, AGBL5, AGO1, AGPAT1, AGPS, AGRN, AGTPBP1, AHCTF1, AHR, AHSA1, AIFM1, AJUBA, AK2, AKT1, AKT2, ALB, ALDH3A2, ALDOA, ALG11, ALG14, ALG9, ALKBH2, ALKBH4, ALMS1, AMACR, AMD1, AMFR, AMMECR1, AMN1, ANAPC10, ANAPC15, ANAPC7, ANGEL2, ANGPT1, ANKLE2, ANKRD30BL, ANKRD36C, ANKRD49, ANKRD54, ANKRD7, ANLN, ANXA2, ANXA4, AOC1, AOPEP, AP1G2, APBA3, APBB1, APEH, APLP1, APLP2, APP, APPBP2, ARAP1, ARAP3, ARFIP2, ARFRP1, ARHGAP11A, ARHGAP21, ARHGAP25, ARHGAP29, ARHGAP5, ARHGAP6, ARHGEF7, ARIH1, ARIH2, ARMC10, ARMC6, ARMC8, ARMCX5, ARRDC3, ARSA, ART3, ARVCF, ASAH1, ASAP1, ASB1, ASPG, ASPH, ASZ1, ATAD3A, ATE1, ATF1, ATF2, ATF7, ATF7-NPFF, ATG16L2, ATG4B, ATG7, ATL1, ATOSA, ATP13A3, ATP1A3, ATP23, ATP2A1, ATP2A2, ATP5F1A, ATP5MG, ATP5PD, ATP6AP2, ATP6V0E1, ATP6V1D, ATP6V1G1, ATP8A1, ATP8A2, ATPAF1, ATRIP, ATXN1, ATXN2L, AURKAIP1, AZI2, AZIN2, BAIAP2, BANP, BBS9, BBX, BCAR1, BCAT2, BCCIP, BCL2L1, BCL2L13, BCOR, BCS1L, BDKRB2, BEND3, BHMT2, BICD2, BICRAL, BIN3, BIRC5, BKGD, BLNK, BMAL2, BMPR1A, BMPR2, BOLA3, BOLL, BORCS8-MEF2B, BPTF, BRAP, BRDT, BRI3, BRSK1, BSCL2, BTBD9, BTD, BTRC, BUB3, BUD23, C11orf58, C19orf12, C19orf25, C1QTNF6, C1S, C1orf159, C1orf167, C1orf21, C4B, C5orf22, C6orf141, C6orf89, C7orf25, C8orf44-SGK3, C9orf72, CABIN1, CACNA1B, CACNA1E, CACNB4, CACYBP, CALCOCO2, CALD1, CALM1, CALM3, CAMK2D, CAMK2G, CAMLG, CANX, CAPRIN2, CAPZA1, CARD8, CARM1, CARNMT1, CARNS1, CASK, CASP8AP2, CATSPERG, CATSPERT, CAV2, CBX8, CC2D1B, CCDC126, CCDC136, CCDC138, CCDC141, CCDC144A, CCDC15, CCDC150, CCDC158, CCDC191, CCDC74A, CCDC80, CCDC82, CCDC88A, CCHCR1, CCNB1IP1, CCNI2, CCNJ, CCNY, CCR6, CCSAP, CCT2, CCZ1B, CD14, CD163, CD163L1, CD320, CD47, CD59, CDADC1, CDAN1, CDC34, CDC42BPB, CDC42SE1, CDCA3, CDK10, CDK16, CDK17, CDK18, CDK2AP1, CDK3, CDK8, CDKN2B, CDPF1, CDS2, CEACAM1, CELSR1, CENPK, CENPL, CENPN, CENPT, CEP164, CEP295, CEP41, CEP70, CEP85L, CEPT1, CES4A, CFAP119, CFAP161, CFAP298, CFAP300, CFAP43, CFAP44, CFAP74, CFAP91, CFI, CHADL, CHGB, CHIC2, CHM, CHMP1A, CHN1, CHPT1, CHRNA3, CIC, CIITA, CIP2A, CIRBP, CIT, CKB, CLASRP, CLCN2, CLCNKA, CLDN5, CLEC18C, CLK4, CLN5, CLNS1A, CLU, CNBD2, CNDP2, CNKSR1, CNKSR3, CNOT1, CNOT8, CNPY1, CNTRL, COBLL1, COG4, COL16A1, COL1A2, COL26A1, COLEC11, COMMD9, COMT, COPA, COPS3, COPS6, COX14, COX6C, CPS1, CPSF6, CPSF7, CRAT, CREB1, CRELD2, CRYAB, CRYL1, CSK, CSMD3, CSNK1A1, CSNK1G3, CSNK2B, CSRNP2, CSTF1, CTCFL, CTDSP2, CTNNB1, CTNND1, CTSA, CTSB, CTSC, CTSK, CUTA, CYB561A3, CYB5R2, CYCS, CYFIP2, CYP4V2, CYRIB, CYTH2, CZIB, D2HGDH, DAAM2, DAB2IP, DALRD3, DAZAP2, DBNDD2, DBNL, DCAF1, DCAF11, DCDC1, DCLRE1A, DCP2, DDAH2, DDIT3, DDX17, DDX19B, DDX24, DDX25, DDX39A, DDX3Y, DDX60L, DENND10, DENND2C, DENND4A, DENND5A, DEPDC1, DERL1, DERL2, DEUP1, DGLUCY, DHDDS, DHRS12, DHRS4, DHRS7, DHX16, DIAPH2, DIAPH3, DICER1, DIP2C, DIXDC1, DLG4, DMC1, DMD, DMGDH, DMRTC1B, DNAAF19, DNAAF8, DNAH3, DNAI1, DNAI2, DNAJA4, DNAJB11, DNAJB4, DNAJB5, DNAJC10, DNAJC5G, DNHD1, DNMT3B, DOCK4, DOK3, DOK5, DONSON, DPAGT1, DPH7, DPP8, DPYSL5, DRC9, DRG2, DSE, DST, DUOX1, DUS1L, DVL1, DYM, DYNC1I2, DYNC2I1, DYNC2LI1, DYRK1A, DYSF, EDC4, EDRF1, EEF1A1, EEF2, EEF2K, EFCAB13, EFCAB7, EFHC1, EFL1, EFTUD2, EGFL7, EGLN1, EHBP1, EHMT2, EIF2B4, EIF2B5, EIF3F, EIF3L, EIF3M, EIF4B, EIF4G1, EIF4H, ELAPOR1, ELAVL4, ELK4, ELMO2, ELP2, EMC10, EML1, EML2, EML4, ENAH, ENDOV, ENOPH1, ENOX1, ENTPD5, ENY2, EOGT, EPB41, EPB41L2, EPM2A, EPS15L1, EPS8, ERBB2, ERBIN, ERC1, ERCC2, ERCC6L2, ERG, ERI2, ESCO2, ESD, ESPNL, ETFA, ETHE1, ETS1, EXD1, EXD2, EXO1, EXOC5, EXOSC9, EXTL2, EXTL3, FADS2, FAF1, FAM107B, FAM120AOS, FAM135A, FAM169A, FAM174A, FAM186B, FAM193A, FAM216A, FAM217B, FAM76A, FAN1, FANCD2, FANCI, FANCL, FANK1, FASTKD3, FASTKD4, FAXDC2, FBN3, FBXL5, FBXO11, FBXO3, FBXO31, FBXO41, FBXO43, FBXO44, FBXO7, FCGRT, FCHO1, FER, FER1L5, FGD3, FGF2, FGFR3, FGFR4, FHAD1, FIGNL1, FKBP15, FKTN, FLNB, FLNC, FLT1, FMO4, FN3K, FNBP1, FNBP1L, FNDC3A, FOXK2, FOXM1, FRMD1, FSTL5, FTCD, FTH1, FTO, FUBP3, FUNDC2, FXN, FYN, FYTTD1, FZD6, G6PD, GAB3, GABRR1, GALNT15, GALNT17, GALNT8, GAPVD1, GATA4, GATAD2B, GCDH, GCK, GCNA, GCSAML, GDPD4, GDPD5, GEMIN4, GFPT1, GGNBP2, GGT1, GGT6, GINS4, GIT2, GKAP1, GLB1L, GLG1, GLI3, GLMP, GLT8D1, GLYR1, GMEB1, GMPPA, GNAQ, GOLGA3, GOLGA8K, GOLGB1, GPBP1, GPC5, GPHRB, GPR137, GPR162, GPR85, GPRASP3, GRAP2, GRB10, GREB1, GRIA3, GRM2, GSN, GSTK1, GSTM3, GTF2E2, GTF2F1, GTF3C1, GTPBP2, GTSE1, GUSB, H2AJ, H2AX, H2BW2, HADHA, HAGH, HAPLN2, HAUS5, HCFC2, HDAC10, HDAC5, HDAC6, HECTD4, HELZ2, HEMK1, HERC4, HERC5, HES4, HEXB, HEXD, HGF, HIC1, HIGD1A, HILPDA, HIPK2, HLA-C, HLA-DPA1, HLTF, HMBOX1, HMGB3, HMGN1, HNMT, HNRNPA1, HNRNPC, HNRNPD, HNRNPDL, HNRNPH3, HNRNPU, HOOK3, HOPX, HOXC4, HOXC9, HP1BP3, HPCAL1, HROB, HS1BP3, HSD17B4, HSF1, HSPA12A, HSPA2, HSPA4, HSPH1, HTRA2, HYLS1, ID2, IDH3A, IDH3B, IDH3G, IDS, IFFO1, IFRD2, IFT122, IFT20, IFT74, IFT81, IGBP1, IGDCC4, IGF1R, IGSF22, IHO1, IKZF5, IL16, IL32, ILF3, ILK, ILKAP, IMPA2, INAFM2, INCENP, INF2, INO80E, INPP5J, INSIG1, INTS11, INTS6, IQCB1, IQGAP1, IQSEC2, ISG20, ISLR2, ITGA1, ITGB3BP, ITGBL1, ITPR1, JADE1, JADE3, JAK1, JARID2, JDP2, JMJD1C, JPT2, JUND, JUP, KANK2, KAT6A, KAT8, KBTBD12, KCNAB2, KCNC4, KCNE1, KCNIP1, KCNJ3, KCNK10, KCNK12, KCNMB4, KCNQ1, KCTD19, KCTD2, KCTD7, KDM1A, KDM2B, KDM3B, KDM5C, KDM5D, KDM6B, KHDRBS3, KIAA0408, KIAA0513, KIAA0753, KIAA0930, KIAA1586, KIDINS220, KIF13A, KIF13B, KIF18B, KIF19, KIF1B, KIF1C, KIF21A, KIF23, KIF26B, KIF2A, KIF5C, KIF9, KIFBP, KIT, KLC1, KLF11, KLF7, KLHDC8B, KLHL21, KLHL3, KLHL7, KLK10, KLK2, KMT5B, KNDC1, KPNA4, KRT18, KRT8, KSR1, KTN1, LAMB2, LAMTOR1, LARGE2, LARP4B, LARS1, LARS2, LAS1L, LASP1, LDLR, LEMD2, LEPR, LGALS8, LIFR, LMBRD1, LMNA, LNPEP, LNPK, LNX2, LPXN, LRBA, LRCH4, LRCOL1, LRFN3, LRP1, LRP1B, LRP8, LRRC24, LRRC36, LRRC57, LRRC59, LRRC74B, LRRFIP2, LRRK1, LRTOMT, LSM14A, LSM5, LSS, LTBR, LUM, LYN, LYPLAL1, LYRM2, LYSET, LYSMD1, LZTR1, MACO1, MACROD2, MAGEA10, MAGEB1, MAGEB16, MAK, MAN1B1, MAP1LC3B2, MAP3K19, MAP3K8, MAP4K3, MAP4K4, MAPK10, MAPK4, MAPK6, MAPK7, MAPK8, MAPKAP1, MARCHF10, MARCHF3, MARK1, MARK3, MAST1, MAST4, MATN4, MAZ, MBD1, MBD2, MBD3, MBD5, MBD6, MC1R, MCC, MCM3AP, MCM4, MCM8, MCMBP, MCMDC2, MCU, MDC1, MDH1, MDM2, MEF2C, MEFV, MEI1, MEIOC, MEST, METAP2, MFF, MFGE8, MGST1, MIA3, MICOS10, MID1IP1, MINDY3, MISFA, MITF, MLEC, MOCOS, MOCS1, MOCS2, MOGS, MOK, MORC2, MORF4L1, MORF4L2, MOV10L1, MPC2, MPHOSPH6, MPP2, MPV17, MPZL1, MR1, MRI1, MROH1, MRPL10, MRPL18, MRPL21, MRPL22, MRPL27, MRPL42, MRPL43, MRPL55, MRPS16, MRPS18C, MRPS22, MRPS28, MRPS33, MRPS7, MRTFA, MRTFB, MS4A15, MS4A6A, MSH2, MSH5, MSI2, MSL3, MTA1, MTCH2, MTERF1, MTHFD1, MTMR2, MTMR3, MTO1, MTPAP, MTRF1L, MVB12A, MX1, MXRA8, MYBBP1A, MYCBPAP, MYH14, MYO15A, MYO19, MYO1B, MYO1D, MYO1G, MYO3A, MYO5A, MYO9A, MYOZ3, MYSM1, MYT1L, MZB1, MZT2B, NAA50, NAALADL1, NAALADL2, NABP1, NAE1, NAPRT, NARF, NASP, NBL1, NBPF10, NBPF3, NCAM1, NCAPD3, NCAPG, NCAPH, NCF2, NCOA6, NCOA7, NCOR1, NDC1, NDUFAF3, NDUFB2, NDUFB5, NDUFS1, NEK10, NEK2, NEK3, NEK9, NELL2, NET1, NEU1, NEXMIF, NEXN, NFASC, NFAT5, NFATC4, NFIC, NFIX, NFU1, NFYA, NGLY1, NHLRC3, NHSL3, NIPA2, NKIRAS2, NLGN3, NLGN4Y, NLRC5, NNAT, NOL4L, NONO, NOVA1, NOVA2, NPIPA1, NPIPB15, NPIPB5, NPTN, NR1H2, NR2C2, NR3C1, NR3C2, NR4A1, NRBP2, NREP, NRG4, NRM, NRP1, NRP2, NRXN2, NSD2, NSD3, NSFL1C, NSG1, NSUN4, NT5C3A, NT5C3B, NTN4, NUAK1, NUCLEOLIN, NUMBL, NUP107, NUP155, NUP210L, NUP54, NUP62CL, NUP98, NUPR1, NXN, OASL, OAZ2, OCLN, ODAD1, ODAPH, ODF2, ODF2L, OFD1, OGFOD1, OLFM3, OR2A5, OR51E1, OR7D2, OR9H1, ORMDL2, OS9, OSBP2, OSBPL3, OSBPL6, OSBPL8, OSBPL9, OTOA, OTOG, OTUD6B, OXA1L, OXR1, OXSM, P2RX6, P3H1, P4HA2, P4HA3, PABPC1, PACRGL, PACS2, PAICS, PAIP1, PAK6, PALM, PAPOLG, PARN, PARP10, PARP6, PARVB, PATL2, PAX6, PAXBP1, PBX3, PC, PCBP2, PCBP3, PCDHA6, PCDHGA2, PCDHGA6, PCDHGB4, PCID2, PCLO, PCM1, PCMTD1, PCMTD2, PCNP, PCNX1, PCOLCE, PCYOX1L, PDCD4, PDE5A, PDE8B, PDIK1L, PDZD8, PDZRN3, PEAK1, PEDS1, PELP1, PENK, PEX1, PEX16, PFKM, PGAP4, PGM3, PHACTR3, PHF12, PHF14, PHF19, PHF20L1, PHF21A, PHF3, PHF7, PHF8, PHKB, PHKG2, PHLDA3, PHLPP1, PHLPP2, PIAS3, PIDD1, PIGK, PIGO, PIGP, PIGX, PIH1D1, PIH1D2, PIK3R3, PIP4K2B, PIP4K2C, PIP5K1A, PIP5K1C, PITPNM2, PITRM1, PIWIL3, PKD1, PKDCC, PKIG, PKM, PLCB2, PLCD4, PLCG1, PLCH2, PLCL2, PLD1, PLD2, PLD3, PLEKHG1, PLEKHH3, PLEKHM2, PLG, PLK5, PLOD2, PLPP4, PLSCR1, PLTP, PML, PMM1, PMM2, PMP22, PMS2, PNMA6E, PNPLA7, POC1A, POC5, POLD2, POLD4, POLG, POLH, POLR2D, POLR2M, POTEB, POTED, POTEE, POU2AF3, PPAN, PPARG, PPFIA1, PPHLN1, PPIA, PPIP5K1, PPM1G, PPM1M, PPP1CB, PPP1CC, PPP1R13B, PPP1R16A, PPP1R21, PPP1R3E, PPP1R9A, PPP2R3C, PPP2R5E, PPP4R3A, PPP6R3, PRC1, PRDM2, PRDM5, PRDM7, PRDX3, PREPL, PRICKLE2, PRIM1, PRIMPOL, PRKD1, PRKD2, PRMT3, PRPF31, PRPF38A, PRPF40B, PRR12, PRR19, PRR29, PRRG1, PRSS27, PRTG, PRXL2A, PRXL2B, PSD, PSMB9, PSMD12, PSMD8, PSME4, PSMF1, PSPC1, PTBP2, PTCH2, PTGR1, PTPA, PTPN12, PTPN2, PTPN20, PTPN23, PUM2, PUS10, PXK, PXN, PXYLP1, PYGO1, QPRT, QRICH1, RAB11A, RAB30, RAB3IP, RAB4B, RAB5B, RAB6A, RABEP1, RABEPK, RABGAP1L, RABGGTB, RABL2A, RAC1, RACGAP1, RAD17, RAD18, RAD51, RAD51AP1, RAD54B, RALGAPA2, RALGAPB, RAN, RANBP3, RANGAP1, RAP1A, RAP1B, RAP1GAP2, RAP2A, RARS1, RASA4B, RASAL1, RASGEF1A, RASGEF1B, RASGRF2, RBBP7, RBL2, RBM14, RBM26, RBM3, RBM39, RBM7, RBMS1, RBMS3, RBMX, RBX1, RCAN2, RCN2, RCN3, RCOR3, RECK, REDIC1, REELD1, REG3G, RERG, REST, REV1, REV3L, REXO5, RFXANK, RGL3, RGS18, RGS19, RGS3, RHOT2, RIF1, RIMKLB, RIMS2, RIN3, RINT1, RLIM, RNASEH2C, RNASEK, RNASEL, RNF130, RNF14, RNF144B, RNF19A, RNF19B, RNF212, RNF213, RNF216, RNF38, RNH1, RNMT, RP1, RPA2, RPL15, RPL22, RPL23A, RPL27, RPL4, RPRD1A, RPS10-NUDT3, RPS16, RPS27L, RPS4X, RPS6KA3, RPS6KA4, RPUSD1, RRBP1, RSF1, RSL24D1, RSRC1, RTN2, RTN4, RUFY1, RUFY2, RUMY1, RUNDC3B, RUVBL2, RXRB, RXYLT1, RYK, S100A13, S1PR3, SAG, SAMD11, SAMHD1, SAYSD1, SBF1, SCAF1, SCAF11, SCAMP2, SCAMP3, SCARB1, SCARF1, SCFD2, SCML1, SCN2A, SCP2, SDC2, SDF2, SEC16A, SEC22C, SEC31B, SEC61A2, SECISBP2, SECISBP2L, SEH1L, SEL1L2, SELENOS, SELENOT, SELENOW, SELL, SEM1, SEMA3B, SEMA3E, SEMA4D, SEMA4F, SENP2, SEPHS1, SEPTIN4, SERBP1, SERPINA5, SERPING1, SETBP1, SETD3, SETD4, SETD5, SFR1, SFXN3, SGCE, SGK3, SGO1, SGO2, SGSM2, SH3GLB1, SH3GLB2, SHANK1, SHANK3, SHCBP1L, SHFL, SHPRH, SHTN1, SIK1, SIL1, SIRT7, SKAP2, SKIC2, SLA2, SLAIN2, SLAMF7, SLBP, SLC12A4, SLC12A5, SLC16A4, SLC22A2, SLC23A3, SLC25A14, SLC25A16, SLC25A17, SLC25A24, SLC25A29, SLC25A35, SLC25A44, SLC2A11, SLC2A3, SLC35E2B, SLC35E4, SLC35F1, SLC35H1, SLC41A2, SLC44A3, SLC46A1, SLC49A3, SLC4A1AP, SLC4A7, SLC4A8, SLC51A, SLC6A9, SLC75A1, SLC8B1, SLCO1B3, SLFN13, SLIT1, SLTM, SMAD1, SMAD5, SMAP1, SMARCA4, SMARCB1, SMARCC1, SMARCC2, SMARCE1, SMC1A, SMG7, SMIM14, SMIM15, SMN1, SMOX, SNAP25, SNAP29, SNAP47, SNCA, SNRPA1, SNRPB, SNRPD2, SNU13, SNX1, SNX14, SNX25, SNX3, SNX32, SNX5, SNX6, SOAT1, SOCS6, SON, SORBS1, SORD, SOX13, SOX15, SOX6, SP140L, SPACA6, SPAG16, SPAG6, SPAG9, SPATA22, SPATA33, SPCS2, SPDYA, SPECC1, SPECC1L, SPG21, SPG7, SPIDR, SPOPL, SPOUT1, SPSB3, SPTAN1, SPTBN2, SPTBN4, SQLE, SRI, SRP14, SRP72, SRRM1, SRRM2, SRRM3, SRSF1, SSBP3, SSH3, SSX2IP, STAB1, STAG3, STARD10, STAU1, STEAP1B, STIL, STIP1, STK11IP, STK17A, STK24, STK33, STK36, STKLD1, STMN1, STMN3, STOX1, STPG1, STRADB, STRC, STRIP2, STRN3, STUM, STX2, STX5, STXBP2, STXBP4, STYX, SUB1, SUCLG1, SUCLG2, SUCO, SUGCT, SUGP2, SULF2, SUN1, SUPT20H, SUPT4H1, SUPT5H, SWT1, SYCP1, SYCP3, SYK, SYN1, SYNGAP1, SYNJ1, SYNM, SYPL1, SYT3, SZRD1, TAB2, TACC1, TADA3, TAF15, TAF1C, TAF1D, TAF7L, TAFA5, TAMM41, TAOK1, TASOR, TBC1D1, TBC1D13, TBC1D17, TBC1D8B, TBCB, TBL1X, TCAF1, TCF12, TCF4, TCP10L, TCP11, TCTN3, TDP1, TDRD12, TDRD3, TDRD5, TDRKH, TEKT3, TENM2, TERB1, TERB2, TES, TESMIN, TEX11, TEX264, TFEB, TFG, TGFBR3, TGIF1, THADA, THBS2, THEM4, THNSL2, THOC2, THOC3, THY1, TICRR, TINF2, TJP1, TKT, TLCD1, TLCD3B, TLCD5, TLE3, TLK1, TLK2, TLR1, TM7SF2, TMBIM1, TMBIM6, TMCC2, TMED10, TMEM119, TMEM145, TMEM150A, TMEM161B, TMEM170A, TMEM192, TMEM39A, TMEM39B, TMEM41B, TMEM45B, TMEM50B, TMEM52, TMEM59, TMEM63B, TMEM97, TMF1, TMOD1, TMUB2, TNFRSF19, TNFRSF1B, TNFRSF8, TNFSF4, TNPO1, TNS3, TOMM22, TONSL, TOP6BL, TP53BP1, TPM1, TPRA1, TPSB2, TRAF3, TRAPPC1, TRAPPC11, TRIM22, TRIM28, TRIM37, TRIM5, TRIM6, TRIML2, TRIO, TRIP12, TRIP13, TRMT112, TRMT6, TRPM3, TRPM8, TSACC, TSC2, TSC22D2, TSKU, TSLIG3A, TTBK2, TTC12, TTC16, TTC33, TTC7B, TTF2, TTLL1, TTLL4, TTLL7, TTPAL, TUBA1C, TUBB3, TUBE1, TUBGCP2, TULP3, TVP23C, TWF2, TXNRD2, UAP1, UBAP1, UBAP2, UBAP2L, UBE2A, UBE2B, UBE2D2, UBE2D3, UBE2E1, UBE2E3, UBE2V1, UBLCP1, UBP1, UBR3, UBTF, UBXN11, UBXN4, UBXN7, UHRF1, UHRF2, UIMC1, ULK3, UNC13C, UNC45A, UNC5B, UNC79, UNG, UNK, UPF3A, UPF3B, UPRT, UQCRB, UROS, USH1C, USP11, USP13, USP15, USP16, USP20, USP29, USP32, USP34, USP36, USP38, USP53, USP7, USP9X, UTP15, VAMP4, VAPB, VARS2, VCL, VDAC1, VEPH1, VEZT, VGLL3, VMA12, VPS11, VPS26A, VPS33A, VPS33B, VPS36, VPS50, VRK1, VSNL1, VWA3B, WARS2, WASHC2A, WDR26, WDR27, WDR35, WDR36, WDR4, WDR41, WDR62, WDR83, WDR90, WDR91, WDR97, WIPI2, WLS, WNK1, WT1, WWC2, WWOX, XIAP, XRCC3, XRCC4, YAF2, YAP1, YES1, YIPF2, YIPF6, YPEL3, YTHDF1, YTHDF3, YWHAH, YWHAZ, ZBTB10, ZBTB17, ZBTB32, ZBTB35, ZBTB41, ZBTB44, ZBTB45, ZBTB7B, ZC3H12A, ZCCHC10, ZCCHC14, ZCCHC17, ZDHHC16, ZEB2, ZFPM2, ZFYVE16, ZFYVE9, ZGLP1, ZIK1, ZIM2, ZKSCAN1, ZKSCAN5, ZKSCAN7, ZMAT2, ZMYM2, ZMYM6, ZMYND8, ZNF138, ZNF160, ZNF180, ZNF217, ZNF219, ZNF222, ZNF232, ZNF236, ZNF248, ZNF273, ZNF277, ZNF28, ZNF286A, ZNF318, ZNF32, ZNF398, ZNF410, ZNF415, ZNF436, ZNF44, ZNF512, ZNF516, ZNF525, ZNF530, ZNF559, ZNF573, ZNF585A, ZNF596, ZNF652, ZNF687, ZNF706, ZNF772, ZNF789, ZNF793, ZNF800, ZNG1F, ZNHIT1, ZNRF3, ZPBP, ZPR1, ZRANB3, ZSCAN18, ZSWIM7, ZSWIM8, ZW10
